Paper: PMC8340518
Gene lists read by software from the paper's tables and supplementary files (Rummagene). Names were converted to human gene symbols, whatever the organism studied; row order is not kept.

Column: 40104_2021_Article_608.nxml--Candidate_genes
Caption: 12 and 13, with many overlap regions observed among the five sheep breeds. Totally, **4**  Candidate genes resided in ROH island associated with economic traits of animalsPCCBHOXA10HOXA3P4HA2CSF2IL3LATS2IFT88GJB6GJB2GJA3CSRP1TNNI1NPBWR2ABHD16BEEF1A2PDGFDP2RX7IFT81
Genes (19): ABHD16B CSF2 CSRP1 EEF1A2 GJA3 GJB2 GJB6 HOXA10 HOXA3 IFT81 IFT88 IL3 LATS2 NPBWR2 P2RX7 P4HA2 PCCB PDGFD TNNI1
